Paper: PMC12779994
Gene lists read by software from the paper's tables and supplementary files (Rummagene). Names were converted to human gene symbols, whatever the organism studied; row order is not kept.

Column: 41598_2025_33952_MOESM1_ESM.docx-10-Gene
Genes (26): BEND7, GPALPP1, GTF2F2, IRAK1BP1, KCNK1, KCTD4, KRT31, KRT32, KRT33A, KRT36, KRT37, KRTAP17-1, MYO18A, NFIA, NUFIP1, PHIP, PHYH, PIPOX, RAB11FIP4, SEPHS1, SEZ6, SLC25A30, SLC35F3, THUMPD2, TMEM178A, UST

Column: 41598_2025_33952_MOESM1_ESM.docx-11-Gene; 41598_2025_33952_MOESM1_ESM.docx-12-Gene
Genes (18): ASIC2, CCR7, DTNA, GJD3, GPALPP1, GTF2F2, IGFBP4, KCTD4, MYO18A, NFIA, NUFIP1, PIPOX, RAB11FIP4, RARA, SEZ6, SLC25A30, TNS4, TOP2A

Column: 41598_2025_33952_MOESM1_ESM.docx-13-Gene
Genes (35): ASPG, B4GALNT3, BPNT1, CACNA2D3, CCND1, DCAF16, EPRS1, FAM13A, FAM184B, FGF19, GRM7, HERC3, IARS2, KIF26A, LBH, LCORL, LTO1, MAPK4, MNAT1, MRO, MYO3B, NAP1L5, NCAPG, NINJ2, PRKCH, RAB3GAP2, SIX1, SIX4, TDRD9, TES, TFEC, THUMPD2, TMEM178A, UBR3, WNK1

Column: 41598_2025_33952_MOESM1_ESM.docx-14-Gene
Genes (34): BMPR1B, CACNA2D3, CCKAR, CCND1, CCSER1, DCAF16, DKK2, FAM13A, FAM184B, FGF19, GRID2, GRM7, HERC3, LBH, LCORL, LGI2, LTO1, MMRN1, MNAT1, NAP1L5, NCAPG, PDLIM5, SEL1L3, SEPSECS, SIX1, SIX4, SMIM20, STIM2, TBC1D19, TES, TFEC, TGS1, TMEM68, XKR4

Column: 41598_2025_33952_MOESM1_ESM.docx-15-Gene
Genes (30): BMPR1B, CACNA2D3, CCKAR, CCND1, CCSER1, DCAF16, FAM13A, FAM184B, FGF19, GRID2, GRM7, HERC3, LBH, LCORL, LGI2, LTO1, MMRN1, MNAT1, NAP1L5, NCAPG, SEPSECS, SIX1, SIX4, STIM2, TBC1D19, TES, TFEC, TGS1, TMEM68, XKR4
